Paper: PMC3349731
Gene lists read by software from the paper's tables and supplementary files (Rummagene). Names were converted to human gene symbols, whatever the organism studied; row order is not kept.

Column: pgen.1002704.s019.xls-table_S10_tab-Unnamed_1
Caption: of the phenotypes (FDR<0.1%, Table 3, miRNA targets and functional enrichment analysis [56] in **Table S10**)  Targets of miRNAs associated with metabolic traits. For each mirna, the BioLead and TargetScan targets are listed. For each of the lists, we applied g:Profiler [56] with hierarchical sorting and 1e-10 significance cutoff to produce enriched GO categories.(XLS)  Click here for additional data file
Genes (10): CDH2, RASGRP1, AKT3, MMP16, LASP1, WASF2, ARFGEF1, FAS, BRCA1, ABI1

Column: pgen.1002704.s019.xls-table_S10_tab-Unnamed_4
Genes (10): PA2G4, TIMP3, LAMB3, TBXT, MBNL2, CDH13, BLCAP, CDK6, TDRKH, ARL4A

Column: pgen.1002704.s019.xls-table_S10_tab-Unnamed_9
Genes (9): SPRY1, MIPOL1, HP, CDK6, ARL8A, ATP8A1, YAP1, NET1, STAM2

Column: pgen.1002704.s019.xls-table_S10_tab-Unnamed_10
Genes (8): LYPLA1, PIAS3, APBB3, RFTN2, NFAT5, SIK1, GLCCI1, ABCC4

Column: pgen.1002704.s019.xls-table_S10_tab-Unnamed_12
Genes (8): ARHGAP36, CDX2, IRF9, PPM1M, BAIAP2, IKZF1, CHL1, PPIF

Column: pgen.1002704.s019.xls-table_S10_tab-Unnamed_13
Genes (8): EHD1, IRAG1, SLC9A6, DBT, PM20D2, UNC13B, DLC1, HIPK3

Column: pgen.1002704.s019.xls-table_S10_tab-Unnamed_14
Genes (8): NEBL, ENOX2, SRSF12, DDX6, CRTAP, SLC16A10, WWP1, LYPLA1

Column: pgen.1002704.s019.xls-table_S10_tab-Unnamed_15
Genes (8): VAT1, OLIG3, CARM1, SLC30A9, KLF12, ARFGEF2, APAF1, CSF1R

Column: pgen.1002704.s019.xls-table_S10_tab-Unnamed_16
Genes (7): DIAPH2, FCHO2, KBTBD3, ADARB1, HMGN4, CENPB, RECK

Column: pgen.1002704.s019.xls-table_S10_tab-Unnamed_17
Genes (8): SEMA3C, UBE2E3, DYNLT5, TAGAP, CAMKK2, SEMA6B, CDKN1A, DGKG

Column: pgen.1002704.s019.xls-table_S10_tab-Unnamed_18
Genes (8): IPO8, EDNRB, SEMA4D, CELF2, RFFL, HYOU1, EREG, PRRG4

Column: pgen.1002704.s019.xls-table_S10_tab-Unnamed_19
Genes (8): SIVA1, CCR7, IPO8, ALCAM, RB1, EIF4G2, GNA13, NEBL

Column: pgen.1002704.s019.xls-table_S10_tab-Unnamed_20
Genes (8): AGPAT1, PAIP1, CENPX, CNTFR, SORBS1, TP53BP2, FABP3, NFAT5

Column: pgen.1002704.s019.xls-table_S10_tab-Unnamed_21
Genes (8): ERBB4, SLC19A2, IKZF2, STAG2, RASA1, COL4A1, CENPB, PDLIM5

Column: pgen.1002704.s019.xls-table_S10_tab-Unnamed_22
Genes (8): NFIB, CLSTN1, SP8, KDM5B, IVNS1ABP, EXOC5, ACVR1C, MAB21L2

Column: pgen.1002704.s019.xls-table_S10_tab-Unnamed_23
Genes (8): ARPP19, TRIM3, OSR1, JAZF1, SHANK2, PDCD4, RRAGA, CAMKK2

Column: pgen.1002704.s019.xls-table_S10_tab-Unnamed_24
Genes (8): FRMD4B, SLC22A7, SLITRK3, JMY, FUT9, CREBL2, HEXIM1, NFAT5

Column: pgen.1002704.s019.xls-table_S10_tab-Unnamed_25
Genes (8): BTG2, BEST3, POLD3, NFASC, NFAT5, TSPAN9, STAG2, DICER1

Column: pgen.1002704.s019.xls-table_S10_tab-Unnamed_26
Genes (7): KDM6B, MBLAC2, MAP3K2, MMP24, KPNA6, SIX2, TGFBR2

Column: pgen.1002704.s019.xls-table_S10_tab-Unnamed_27
Genes (8): FAF2, TRAFD1, HNRNPK, RAI1, ARFIP2, CHL1, MAP3K2, JAG1

Column: pgen.1002704.s019.xls-table_S10_tab-Unnamed_28
Genes (8): CFL2, FLOT2, MLLT11, PITPNB, ZMYND11, CHL1, AGO4, NUP50

Column: pgen.1002704.s019.xls-table_S10_tab-Unnamed_29
Genes (8): ZMYND11, ZNF367, DNPEP, IQGAP2, ARPP19, SOCS5, FERMT2, RICTOR

Column: pgen.1002704.s019.xls-table_S10_tab-Unnamed_30
Genes (7): MAPRE2, NEK6, TOPORS, ADCY1, KPNA6, VXN, EGR3

Column: pgen.1002704.s019.xls-table_S10_tab-Unnamed_31
Genes (8): SLC39A6, WASF3, EIF4EBP2, METAP2, BMPR2, FRS2, RABGAP1, GJB6

Column: pgen.1002704.s019.xls-table_S10_tab-Unnamed_32
Genes (7): CACFD1, PDE10A, TSPAN9, ELF2, FRS2, CALHM5, NIPBL

Column: pgen.1002704.s019.xls-table_S10_tab-Unnamed_33
Genes (7): ADAMTS5, BLCAP, PPARGC1A, PIKFYVE, DCAF12, HIGD1A, EDAR

Column: pgen.1002704.s019.xls-table_S10_tab-Unnamed_34
Genes (7): FOXN3, TCERG1, APPL1, BHLHE22, DBF4, ADCY2, EPHA4

Column: pgen.1002704.s019.xls-table_S10_tab-Unnamed_35
Genes (7): GLP1R, SPIN1, FGF1, FBXW2, RALBP1, ERLIN2, RCC1

Column: pgen.1002704.s019.xls-table_S10_tab-Unnamed_36
Genes (7): H3-3B, KDELR1, NPAS4, PTPRT, ABCD2, METAP2, FSTL1

Column: pgen.1002704.s019.xls-table_S10_tab-Unnamed_37
Genes (7): FERMT2, ADAMTS7, IGF1, FOXN3, VAX1, ABL2, CPEB3

Column: pgen.1002704.s019.xls-table_S10_tab-Unnamed_38
Genes (7): FRYL, ZBTB34, CHM, TRAPPC8, CHD1, RBPMS, ADAMTS6

Column: pgen.1002704.s019.xls-table_S10_tab-Unnamed_39
Genes (7): BAHD1, AKAP13, GALNTL6, RNF139, ADAMTS5, GRID1, TRIOBP

Column: pgen.1002704.s019.xls-table_S10_tab-Unnamed_40
Genes (7): ZFHX3, EGLN3, ADAMTS5, KLF12, PRDM4, STK38L, GRSF1

Column: pgen.1002704.s019.xls-table_S10_tab-Unnamed_41
Genes (7): GPR45, KRR1, MGAT4B, CARD10, ATF1, PDZD2, ERLIN2

Column: pgen.1002704.s019.xls-table_S10_tab-Unnamed_42
Genes (7): KCNIP3, CDON, SNX18, ADAMTS6, MGAT4A, SPART, CIT

Column: pgen.1002704.s019.xls-table_S10_tab-Unnamed_43
Genes (7): HNRNPD, LARP4, POPDC1, IER5, BAZ2A, KLF12, TNRC6B

Column: pgen.1002704.s019.xls-table_S10_tab-Unnamed_44
Genes (7): LDB3, WDR44, STK38, MPRIP, KIF24, TRIM9, RASSF1

Column: pgen.1002704.s019.xls-table_S10_tab-Unnamed_45
Genes (7): PDP1, DUSP10, PSIP1, DNAJC16, XKR4, TRIM9, IGSF1

Column: pgen.1002704.s019.xls-table_S10_tab-Unnamed_46
Genes (7): ARHGEF12, PPP1R3D, CA5B, C1QTNF6, BAZ2A, IRAK1, MBD6

Column: pgen.1002704.s019.xls-table_S10_tab-Unnamed_47
Genes (7): LEMD3, KLHL2, BEND4, XPOT, KLHDC3, CHD7, CSMD3

Column: pgen.1002704.s019.xls-table_S10_tab-Unnamed_48
Genes (7): UBN2, ELFN2, LYPLA2, C5orf46, RWDD2A, MED12L, EMC7

Column: pgen.1002704.s019.xls-table_S10_tab-Unnamed_49
Genes (7): GALNT13, ATXN2L, IER5L, CLCN5, CTNNBIP1, LARP4, LRRC57

Column: pgen.1002704.s019.xls-table_S10_tab-Unnamed_50
Genes (7): CLK2, LFNG, ADCY6, FCHO2, GLCCI1, PDSS2, PAN3

Column: pgen.1002704.s019.xls-table_S10_tab-Unnamed_51
Genes (7): ADCY9, GABRB2, MGAT4A, PDAP1, ZNF641, PCDH19, LRP2

Column: pgen.1002704.s019.xls-table_S10_tab-Unnamed_52
Genes (7): SMAD4, LYSMD3, SLC25A25, ASF1A, CSMD3, IGDCC4, SLC24A4

Column: pgen.1002704.s019.xls-table_S10_tab-Unnamed_53
Genes (6): CHUK, SPATA2L, MED12L, SLITRK1, MMP16, RAB2A

Column: pgen.1002704.s019.xls-table_S10_tab-Unnamed_54
Genes (7): MYO6, NBEA, ZNF618, ANKRD13B, AGAP1, FAM229B, GALNT13

Column: pgen.1002704.s019.xls-table_S10_tab-Unnamed_55
Genes (7): OSBPL6, SLC26A9, RFFL, SRSF6, MYT1, SLC43A2, AP3M1

Column: pgen.1002704.s019.xls-table_S10_tab-Unnamed_56
Genes (7): ADCY9, CLCN5, NF2, PDCD4, WDR81, C1QTNF3, XPO4

Column: pgen.1002704.s019.xls-table_S10_tab-Unnamed_57
Genes (7): CXCR5, NOVA1, RBMS3, CCSAP, NUS1, ZNF618, CLK3

Column: pgen.1002704.s019.xls-table_S10_tab-Unnamed_58
Genes (7): CNR1, NRAS, SLC25A26, GXYLT1, SLC18B1, WNK1, FAT3

Column: pgen.1002704.s019.xls-table_S10_tab-Unnamed_59
Genes (7): CDON, SLAIN1, SLC5A3, RAB3IP, COL1A1, HNRNPU, KLHDC3

Column: pgen.1002704.s019.xls-table_S10_tab-Unnamed_60
Genes (7): SSX2IP, MED12L, RBPJ, COL1A2, BCL11A, WWC2, SOCS4

Column: pgen.1002704.s019.xls-table_S10_tab-Unnamed_61
Genes (7): FASLG, JDP2, WDR17, COL2A1, ANAPC16, ZFYVE1, BRD3

Column: pgen.1002704.s019.xls-table_S10_tab-Unnamed_62
Genes (7): MED1, COL3A1, NCOA3, IL12A, TMEM132D, SLC24A4, AGAP1

Column: pgen.1002704.s019.xls-table_S10_tab-Unnamed_63
Genes (7): DORIP1, ANKRD13B, RFFL, COL4A1, ITGB8, FAM167A, BIVM

Column: pgen.1002704.s019.xls-table_S10_tab-Unnamed_64
Genes (7): OLFM3, KCNA1, COL4A2, WHAMM, FAXC, ST7L, CNN1

Column: pgen.1002704.s019.xls-table_S10_tab-Unnamed_65
Genes (7): RNF19B, CLCN5, USP47, COL4A3, SHE, FOXN1, TNPO1

Column: pgen.1002704.s019.xls-table_S10_tab-Unnamed_66
Genes (7): CNR1, COL4A4, RHOB, COL1A1, STRBP, PIK3AP1, ARHGEF39

Column: pgen.1002704.s019.xls-table_S10_tab-Unnamed_67
Genes (7): GALNT10, COL4A5, CLK2, COL5A1, ARHGAP19, LIFR, ZNF831

Column: pgen.1002704.s019.xls-table_S10_tab-Unnamed_68
Genes (7): PAIP2B, FAT3, SGSM1, MBOAT2, SCN3B, PKP4, COL4A6

Column: pgen.1002704.s019.xls-table_S10_tab-Unnamed_69
Genes (7): COL5A1, RUNX1, RGS7BP, EIF5A2, RFTN2, TMEM132D, UBR3

Column: pgen.1002704.s019.xls-table_S10_tab-Unnamed_70
Genes (7): COL5A2, RUNX1T1, CLTC, LYPD6B, LRP6, AP1S3, KCMF1

Column: pgen.1002704.s019.xls-table_S10_tab-Unnamed_71
Genes (7): COL6A3, NIPA1, COL16A1, CCNT2, SEMA3G, TMEM178A, SMAD7

Column: pgen.1002704.s019.xls-table_S10_tab-Unnamed_72
Genes (7): PCBP4, COL7A1, LSM12, DCBLD2, KCNH8, RSAD2, MATN2

Column: pgen.1002704.s019.xls-table_S10_tab-Unnamed_73
Genes (7): MBNL1, FAM168B, RTP1, DLG5, PSMD3, TRIM71, CNN3

Column: pgen.1002704.s019.xls-table_S10_tab-Unnamed_74
Genes (7): PTGFRN, COL11A1, CPEB2, ACVR2B, DCBLD2, MEIS1, B3GALT6

Column: pgen.1002704.s019.xls-table_S10_tab-Unnamed_75
Genes (7): ZNF512B, IGDCC3, KLF6, MAP3K1, JMY, COL15A1, ATXN7L2

Column: pgen.1002704.s019.xls-table_S10_tab-Unnamed_76
Genes (7): SGCZ, ZBTB2, CREB5, COL16A1, MSH2, ADM, ZNF831

Column: pgen.1002704.s019.xls-table_S10_tab-Unnamed_77
Genes (7): CRKL, DNAJC21, WSCD2, RNASEL, COL19A1, FAM168B, MSX1

Column: pgen.1002704.s019.xls-table_S10_tab-Unnamed_78
Genes (7): SOWAHA, NFIB, AP1S3, FAM241A, ROBO1, HAPLN1, ZNF536

Column: pgen.1002704.s019.xls-table_S10_tab-Unnamed_79
Genes (7): MTPN, RIMS4, ZEB2, NTF3, ACVR1C, SORT1, GRPEL2

Column: pgen.1002704.s019.xls-table_S10_tab-Unnamed_80
Genes (7): TMEM71, BCORL1, LSM11, ADAMTS14, SRGAP3, OLR1, UBR3

Column: pgen.1002704.s019.xls-table_S10_tab-Unnamed_81
Genes (6): CREB1, C5orf24, BNC1, PCSK6, SREK1, ZNF513

Column: pgen.1002704.s019.xls-table_S10_tab-Unnamed_82
Genes (5): HECTD2, SSC4D, SIAH2, TMEM198, PCBP1

Column: pgen.1002704.s019.xls-table_S10_tab-Unnamed_83
Genes (6): STX3, KBTBD3, PI15, KCNH8, SPTY2D1, CPS1

Column: pgen.1002704.s019.xls-table_S10_tab-Unnamed_84
Genes (6): CPNE8, DNAJC19, CPT2, SYN2, ZNF664, KLF3

Column: pgen.1002704.s019.xls-table_S10_tab-Unnamed_85
Genes (6): SYT1, PHETA1, DCAF12L1, LIN54, TRIM33, E2F7

Column: pgen.1002704.s019.xls-table_S10_tab-Unnamed_86
Genes (6): PIK3R1, TCF21, AMER1, FAM81A, GNPDA2, FAM216B

Column: pgen.1002704.s019.xls-table_S10_tab-Unnamed_87
Genes (6): PPP1R11, PITX2, PRRC1, ZBTB46, PRIMA1, NCAN

Column: pgen.1002704.s019.xls-table_S10_tab-Unnamed_88
Genes (6): CSNK1G3, NADK2, TRAF6, WIPF2, PLAG1, NRSN1

Column: pgen.1002704.s019.xls-table_S10_tab-Unnamed_89
Genes (6): DPY19L3, NANP, BCL11A, ZNF148, ZNF418, CD109

Column: pgen.1002704.s019.xls-table_S10_tab-Unnamed_90
Genes (6): STK35, CHIC1, DIRAS1, PM20D2, BTG2, PDIK1L

Column: pgen.1002704.s019.xls-table_S10_tab-Unnamed_91
Genes (6): MTPN, BRWD1, CCDC17, ST8SIA4, CCDC24, SYT9

Column: pgen.1002704.s019.xls-table_S10_tab-Unnamed_92
Genes (6): SPTY2D1, CCDC117, VPS37A, CTNNA2, MINDY2, KCTD15

Column: pgen.1002704.s019.xls-table_S10_tab-Unnamed_93
Genes (6): CTNND2, CREBBP, PPARA, TTPAL, FBXO41, TMEM86A

Column: pgen.1002704.s019.xls-table_S10_tab-Unnamed_94
Genes (6): BNC2, CNTN4, SLITRK4, FBXO41, SH3TC2, E2F7

Column: pgen.1002704.s019.xls-table_S10_tab-Unnamed_95
Genes (6): PWWP3B, IGSF11, WWC2, SLC16A14, HAPLN3, ASPN

Column: pgen.1002704.s019.xls-table_S10_tab-Unnamed_96
Genes (6): RNF38, TMEM260, CRKL, SLC10A3, ZNF524, CREBRF

Column: pgen.1002704.s019.xls-table_S10_tab-Unnamed_97
Genes (6): MACROD2, ADRB1, DNAL1, SLC35F6, MBLAC2, SIX5

Column: pgen.1002704.s019.xls-table_S10_tab-Unnamed_98
Genes (6): CRY2, CILP2, XKR8, SAMTOR, RNF145, SRRM4

Column: pgen.1002704.s019.xls-table_S10_tab-Unnamed_99
Genes (6): CNKSR3, PBRM1, KDM2B, DIRAS1, MDGA2, STK35

Column: pgen.1002704.s019.xls-table_S10_tab-Unnamed_100
Genes (6): CYLD, POGLUT3, SPRED1, CDC42BPA, ZNF362, PPP3CA

Column: pgen.1002704.s019.xls-table_S10_tab-Unnamed_101
Genes (6): MBOAT1, PDIK1L, E2F7, CASK, YOD1, DBN1

Column: pgen.1002704.s019.xls-table_S10_tab-Unnamed_102
Genes (6): AP1AR, DCC, NKAIN2, CTNND1, KICS2, KLF7

Column: pgen.1002704.s019.xls-table_S10_tab-Unnamed_103
Genes (6): SAMTOR, SLC30A10, RUNX1T1, DCX, CCDC117, CEP128

Column: pgen.1002704.s019.xls-table_S10_tab-Unnamed_104
Genes (6): CLVS1, IFT70B, FBXL16, TENT5A, NUMB, DDX6

Column: pgen.1002704.s019.xls-table_S10_tab-Unnamed_105
Genes (6): SLC16A14, CAMSAP1, MIER3, NOTUM, CHD7, PHOX2B

Column: pgen.1002704.s019.xls-table_S10_tab-Unnamed_106
Genes (6): DAB2IP, PRKCE, DCP2, SNX21, ANKRD29, MOSPD2

Column: pgen.1002704.s019.xls-table_S10_tab-Unnamed_107
Genes (6): MBLAC2, NUDT10, PABIR2, PAG1, ATG12, ZNF599

Column: pgen.1002704.s019.xls-table_S10_tab-Unnamed_108
Genes (6): RCSD1, DLG2, SYT6, DCN, SAMTOR, MAP2K3

Column: pgen.1002704.s019.xls-table_S10_tab-Unnamed_109
Genes (6): C1orf52, JPH1, DLGAP2, DLST, AMOT, AP1G1

Column: pgen.1002704.s019.xls-table_S10_tab-Unnamed_110
Genes (6): DDX3X, SLC30A7, DLGAP1, PELI1, DPP6, TMEM65

Column: pgen.1002704.s019.xls-table_S10_tab-Unnamed_111
Genes (6): PDIK1L, DUSP5, PTCH1, CD80, ARHGAP36, PRICKLE2

Column: pgen.1002704.s019.xls-table_S10_tab-Unnamed_112
Genes (6): GOSR1, RAB22A, FAM117B, MIER3, EBF1, TMTC3

Column: pgen.1002704.s019.xls-table_S10_tab-Unnamed_113
Genes (6): IGSF11, DGKH, ZNF800, RIPOR2, ABAT, GATAD2B

Column: pgen.1002704.s019.xls-table_S10_tab-Unnamed_114
Genes (6): USP3, PAQR3, CASKIN1, AGO3, TMEM64, TMEM229B

Column: pgen.1002704.s019.xls-table_S10_tab-Unnamed_115
Genes (5): CYLD, EML5, GLIS3, SCAMP5, KLHL42

Column: pgen.1002704.s019.xls-table_S10_tab-Unnamed_116
Genes (5): EFNB2, ADAMTS18, DBT, RAB6A, SAMTOR

Column: pgen.1002704.s019.xls-table_S10_tab-Unnamed_117
Genes (5): MEGF9, ADAMTS19, RBM33, PLPPR5, PLEKHA1

Column: pgen.1002704.s019.xls-table_S10_tab-Unnamed_118
Genes (5): DLG2, CC2D1B, BCL2, ESCO2, DENND1B

Column: pgen.1002704.s019.xls-table_S10_tab-Unnamed_119
Genes (5): DCX, ACAN, PLD5, BCL7A, FAM91A1

Column: pgen.1002704.s019.xls-table_S10_tab-Unnamed_120
Genes (5): SPRED2, DDX3X, STOML3, DPP6, RP2

Column: pgen.1002704.s019.xls-table_S10_tab-Unnamed_121
Genes (5): DAPK1, ZNF704, PDE12, DDX6, DPYSL2

Column: pgen.1002704.s019.xls-table_S10_tab-Unnamed_122
Genes (5): PRICKLE2, DUSP5, TMEM184A, RPS6KA3, MDGA2

Column: pgen.1002704.s019.xls-table_S10_tab-Unnamed_123
Genes (5): MIER3, DBT, EPB41L1, SATB1, S1PR1

Column: pgen.1002704.s019.xls-table_S10_tab-Unnamed_124
Genes (5): PLPPR5, EPHA8, SC5D, DCP2, AGO4

Column: pgen.1002704.s019.xls-table_S10_tab-Unnamed_125
Genes (5): SRL, DCX, EPS8, COL22A1, CELSR3

Column: pgen.1002704.s019.xls-table_S10_tab-Unnamed_126
Genes (5): CABP7, MEGF9, GLIS3, ERBB4, CCL20

Column: pgen.1002704.s019.xls-table_S10_tab-Unnamed_127
Genes (5): EGR1, DDX5, CCL22, EXTL3, ADAMTS18

Column: pgen.1002704.s019.xls-table_S10_tab-Unnamed_128
Genes (5): SRSF3, DIAPH2, EGR3, ACSL1, POFUT4

Column: pgen.1002704.s019.xls-table_S10_tab-Unnamed_129
Genes (5): ARID2, LMBR1, ADAMTS18, DLG2, LRRC55

Column: pgen.1002704.s019.xls-table_S10_tab-Unnamed_130
Genes (5): DNMT3A, CCDC89, ZNF384, ATPAF1, EIF4A2

Column: pgen.1002704.s019.xls-table_S10_tab-Unnamed_131
Genes (5): ELAVL2, ARL5B, ADAMTS19, DNMT3B, RMND5A

Column: pgen.1002704.s019.xls-table_S10_tab-Unnamed_132
Genes (5): MTURN, ELN, DIAPH2, DPP4, BCL11B

Column: pgen.1002704.s019.xls-table_S10_tab-Unnamed_133
Genes (5): EML1, SKI, DLG2, NAPEPLD, DPYSL2

Column: pgen.1002704.s019.xls-table_S10_tab-Unnamed_134
Genes (5): SLC35F1, DRD1, DLX3, BMP3, EN2

Column: pgen.1002704.s019.xls-table_S10_tab-Unnamed_135
Genes (5): NID2, ZNF449, WNK3, DMD, DRP2

Column: pgen.1002704.s019.xls-table_S10_tab-Unnamed_136
Genes (5): EPB41, DRD1, CILK1, DSC2, SLC8A3

Column: pgen.1002704.s019.xls-table_S10_tab-Unnamed_137
Genes (5): DMTN, TSC22D3, DRP2, GRAMD2B, ADGRL1

Column: pgen.1002704.s019.xls-table_S10_tab-Unnamed_138
Genes (5): DSC3, USF3, BMPR2, BAHD1, HBEGF

Column: pgen.1002704.s019.xls-table_S10_tab-Unnamed_139
Genes (5): DSCAM, EPS15, SMARCD1, DUSP2, WDR47

Column: pgen.1002704.s019.xls-table_S10_tab-Unnamed_140
Genes (5): ERF, SCAMP5, PLA2R1, BOLL, ECM2

Column: pgen.1002704.s019.xls-table_S10_tab-Unnamed_141
Genes (5): SHANK2, ELF2, ESR1, DUSP2, SNTB2

Column: pgen.1002704.s019.xls-table_S10_tab-Unnamed_142
Genes (5): ABAT, SOX2, TET3, ETS1, RIMS1

Column: pgen.1002704.s019.xls-table_S10_tab-Unnamed_143
Genes (5): DAAM1, EFNB1, SOX5, ETV6, ELN

Column: pgen.1002704.s019.xls-table_S10_tab-Unnamed_144
Genes (5): ZFP36L2, EVI2A, UNC13A, EGR3, ZNF385C

Column: pgen.1002704.s019.xls-table_S10_tab-Unnamed_145
Genes (5): EMP1, ACSL1, MYO16, KLF5, ZFC3H1

Column: pgen.1002704.s019.xls-table_S10_tab-Unnamed_146
Genes (5): DENND6A, BPTF, MYT1L, ANO6, TBX2

Column: pgen.1002704.s019.xls-table_S10_tab-Unnamed_147
Genes (5): KIF21B, CRYBG1, RTKN2, BTK, EIF2S1

Column: pgen.1002704.s019.xls-table_S10_tab-Unnamed_148
Genes (5): CPNE2, AHR, ZNF609, TGFBI, EPHB3

Column: pgen.1002704.s019.xls-table_S10_tab-Unnamed_149
Genes (5): USF3, JAZF1, TGFBR2, RRP1B, ELAVL2

Column: pgen.1002704.s019.xls-table_S10_tab-Unnamed_150
Genes (5): EPS15, HIC2, ELAVL4, FOXK1, THBD

Column: pgen.1002704.s019.xls-table_S10_tab-Unnamed_151
Genes (5): LRCH1, THRB, SLC36A1, ABCA1, MTURN

Column: pgen.1002704.s019.xls-table_S10_tab-Unnamed_152
Genes (5): ETV4, SLC35F1, SNX13, TIAM1, SPRED2

Column: pgen.1002704.s019.xls-table_S10_tab-Unnamed_153
Genes (5): ETV6, EMP1, TIMP3, MAPK8IP3, FGFR3

Column: pgen.1002704.s019.xls-table_S10_tab-Unnamed_154
Genes (5): GPD1L, TNS1, FKBP1A, PDE12, FBN1

Column: pgen.1002704.s019.xls-table_S10_tab-Unnamed_155
Genes (5): ABRAXAS2, PHLDA1, TAPT1, NR2C2, JAZF1

Column: pgen.1002704.s019.xls-table_S10_tab-Unnamed_156
Genes (5): DNAJC18, ZFP30, UBE2D3, SDK1, LARP4B

Column: pgen.1002704.s019.xls-table_S10_tab-Unnamed_157
Genes (5): RAB11FIP2, EN2, KCTD20, FLNC, UQCRB

Column: pgen.1002704.s019.xls-table_S10_tab-Unnamed_158
Genes (5): EPAS1, FBXO28, MRPL49, AAK1, FGA

Column: pgen.1002704.s019.xls-table_S10_tab-Unnamed_159
Genes (5): VCL, EPHA3, PLCL2, NID2, LMTK2

Column: pgen.1002704.s019.xls-table_S10_tab-Unnamed_160
Genes (5): TBC1D12, FNDC3A, ZNF217, HIPK1, TFEC

Column: pgen.1002704.s019.xls-table_S10_tab-Unnamed_161
Genes (5): WDR37, ITGA11, SIK2, BTG2, DIPK2A

Column: pgen.1002704.s019.xls-table_S10_tab-Unnamed_162
Genes (5): MINAR1, SENP5, GID4, BTBD3, PPM1E

Column: pgen.1002704.s019.xls-table_S10_tab-Unnamed_163
Genes (5): SATB2, VASH1, EPN2, PANK3, USF3

Column: pgen.1002704.s019.xls-table_S10_tab-Unnamed_164
Genes (5): SACM1L, ETV1, PPP1R3B, DNAJC13, CPEB3

Column: pgen.1002704.s019.xls-table_S10_tab-Unnamed_165
Genes (5): ETV6, TTC39A, SASH1, CHSY1, ZYG11B

Column: pgen.1002704.s019.xls-table_S10_tab-Unnamed_166
Genes (5): EWSR1, LIMCH1, FBXO11, ATG14, JADE2

Column: pgen.1002704.s019.xls-table_S10_tab-Unnamed_167
Genes (5): BAHD1, TET1, ALCAM, CNOT1, DOCK9

Column: pgen.1002704.s019.xls-table_S10_tab-Unnamed_168
Genes (5): ARHGEF12, F3, KLHDC10, ALX1, USP33

Column: pgen.1002704.s019.xls-table_S10_tab-Unnamed_169
Genes (5): STK38L, ZNF292, PUM2, ARHGAP24, ACSL1

Column: pgen.1002704.s019.xls-table_S10_tab-Unnamed_171
Genes (5): SPECC1L, ALDH1A3, KDM4B, FAM107B, NMNAT2

Column: pgen.1002704.s019.xls-table_S10_tab-Unnamed_172
Genes (5): STK40, RYBP, PHLPP2, SETX, ARL5B

Column: pgen.1002704.s019.xls-table_S10_tab-Unnamed_173
Genes (5): MYCBP2, SLC10A7, OTP, ZHX3, RBM24

Column: pgen.1002704.s019.xls-table_S10_tab-Unnamed_174
Genes (5): IQSEC2, RECK, ZNF609, POLR1F, CBX7

Column: pgen.1002704.s019.xls-table_S10_tab-Unnamed_175
Genes (5): GLIS2, TBC1D2B, FDX1, ERP44, ZFYVE26

Column: pgen.1002704.s019.xls-table_S10_tab-Unnamed_176
Genes (5): RIMBP2, ZBTB43, TNRC6B, FGF7, CBX4

Column: pgen.1002704.s019.xls-table_S10_tab-Unnamed_178
Genes (5): MICALL1, FLRT3, TNRC6B, FGFR4, HIC2

Column: pgen.1002704.s019.xls-table_S10_tab-Unnamed_179
Genes (5): CAMTA2, TNKS, FGR, KDM6B, FLRT2

Column: pgen.1002704.s019.xls-table_S10_tab-Unnamed_180
Genes (5): FHL2, DCUN1D4, RAB11A, EPB41L3, CNOT6L

Column: pgen.1002704.s019.xls-table_S10_tab-Unnamed_181
Genes (5): STXBP4, IKZF2, LRCH1, GPD1L, PRP4K

Column: pgen.1002704.s019.xls-table_S10_tab-Unnamed_182
Genes (5): KRIT1, CEP68, RICTOR, RASA3, METAP1

Column: pgen.1002704.s019.xls-table_S10_tab-Unnamed_183
Genes (5): CADM2, ZCCHC14, KBTBD6, LARP4B, PHLDA1

Column: pgen.1002704.s019.xls-table_S10_tab-Unnamed_184
Genes (5): SEPTIN8, DTX4, ZNF652, EBF3, CCDC34

Column: pgen.1002704.s019.xls-table_S10_tab-Unnamed_185
Genes (5): UBN2, SNX29, KANK1, CPEB3, MINAR1

Column: pgen.1002704.s019.xls-table_S10_tab-Unnamed_186
Genes (5): CAMTA1, ZBTB47, LCORL, TRAPPC8, GSE1

Column: pgen.1002704.s019.xls-table_S10_tab-Unnamed_187
Genes (5): TBC1D1, VXN, MGA, ACVR2A, ZHX2

Column: pgen.1002704.s019.xls-table_S10_tab-Unnamed_188
Genes (5): GTPBP1, EPN2, NUP160, ZDHHC23, PLCL2

Column: pgen.1002704.s019.xls-table_S10_tab-Unnamed_189
Genes (5): PACS2, SHANK2, PHF14, GABPA, AFF2

Column: pgen.1002704.s019.xls-table_S10_tab-Unnamed_190
Genes (5): CD69, PAN3, ATP11A, U2SURP, SCMH1

Column: pgen.1002704.s019.xls-table_S10_tab-Unnamed_191
Genes (5): SECISBP2L, GABRB2, MINAR1, SUN1, ACIN1

Column: pgen.1002704.s019.xls-table_S10_tab-Unnamed_192
Genes (5): SCRN1, PCNX1, GABRB3, MATCAP2, MTCL1

Column: pgen.1002704.s019.xls-table_S10_tab-Unnamed_193
Genes (5): CDC25A, LIMCH1, MGA, PPP1R13B, TMEM151A
